Paper: PMC11364504 (part 3 of 3)
Gene lists read by software from the paper's tables and supplementary files (Rummagene). Names were converted to human gene symbols, whatever the organism studied; row order is not kept.

Column: 41388_2024_3115_MOESM2_ESM.pdf-179-IMPDH1
Genes (31): CATSPERZ INHBE INO80C INPP1 INPP5J INS-IGF2 IP6K3 IQCC IRX3 IST1 ITGA10 ITGA3 ITGB7 ITIH1 ITPR1 ITPRIP JAG2 JAML JSRP1 JUNB JUND KAZN KCNC4 KCNK13 KCNK3 KCNN4 KCTD17 KDM2B KIF21B KIF3C POGLUT2

Column: 41388_2024_3115_MOESM2_ESM.pdf-180-KLC2
Genes (27): KLF12 KLF16 KLHDC7B KLHDC8B KLHL13 KLHL23 KLHL26 KLRC3 KLRK1 KNDC1 KPTN KRTAP3-1 KYAT1 LAIR2 LAMP1 LAPTM5 LARP6 LCAT LCK LCLAT1 LDLRAD2 LDLRAD3 LETM2 LGALS1 LGALS9 LGI1 LIN7A

Column: 41388_2024_3115_MOESM2_ESM.pdf-181-LINC00987
Genes (17): LIPH LIX1L LMBR1L LMO2 LMO4 LONP1 LOXL2 LPCAT4 LRG1 LRRC25 LRRC27 LRRC37A3 LRRC73 LRRC8E LRRN4 LSP1 LTBP2

Column: 41388_2024_3115_MOESM2_ESM.pdf-182-LTBP4
Genes (31): LY6G5B LY96 LYL1 LYVE1 MACROD2 MAF MAG MAGI2 MAP1B MAP2K2 MAP3K9 MAP4K2 MAP7D2 MAPK11 MAPK8IP2 MARCKS MASP1 MAST1 MAST3 MATN3 MBNL2 MBOAT4 MC1R MCOLN1 MED28 MEF2B MEIS3 MEP1A METRNL MFAP4 MFGE8

Column: 41388_2024_3115_MOESM2_ESM.pdf-184-MYMX
Genes (29): COXFA4L2 MYO1A MYOM1 NADK2 NAT14 NAV2 NBDY NBL1 NBPF1 NBPF15 NCF2 NCS1 NDUFS7 NECTIN2 NECTIN4 NGFR NID1 NINJ2 NKX2-5 NKX6-3 NLRP12 NME3 NOMO2 NOP10 NOS2 NPAS1 NPDC1 NPEPPS NPM2

Column: 41388_2024_3115_MOESM2_ESM.pdf-185-NPPC
Genes (31): CIMAP1D NR0B2 NR5A2 NR6A1 NRP1 NRP2 NRTN NT5DC1 NTSR1 NUAK1 NUAK2 NUTM2F NXF3 NXPE2 NXPH3 NXPH4 NYAP1 OGDHL ORAI2 OSCAR OTX1 OXCT2 P2RX5 PACSIN2 PAFAH1B1 PAGE1 PALM3 PAQR5 PAQR9 PARD6A PBX3

Column: 41388_2024_3115_MOESM2_ESM.pdf-186-PCDHB13
Genes (32): PCDHB8 PCDHGB1 PCDHGC3 PCED1B PCK1 PCOLCE PCOLCE2 PCSK9 PCYOX1L PDCD1 PDE4C PDE4D PDE6D PDGFB PDGFRB PDLIM7 PEAR1 PEG10 PFKFB1 PFKFB3 PGF PHC1 PHLDA1 PHLDA2 PI4K2A PIP4K2A PIP4P2 PIP5K1C PITPNM2 PKDCC PLA2G15 PLAAT3

Column: 41388_2024_3115_MOESM2_ESM.pdf-187-PLA2G3
Genes (31): PLA2G4B PLA2G4D PLAC1 PLAC8 PLAT PLAUR PLCD3 PLCH2 PLCL2 PLCXD1 PLEKHG5 PLEKHM1 PLEKHO1 PLIN1 PLIN3 PLIN4 PLP1 PLPPR1 PLPPR2 PLXNA2 PLXNC1 PLXND1 PMAIP1 PNPLA6 PNRC1 PODN PODXL PON1 PORCN POU6F1 PPARGC1B

Column: 41388_2024_3115_MOESM2_ESM.pdf-189-PTPRN2
Genes (29): PTPRS PTS PYY RAB25 RAB31 RAB34 RAB3A RAB3B RAB3IL1 RAC2 RAMP2 RANBP10 RANBP3L RARG RASA4B RASD1 RASGRF2 RASL10B RBM39 RBMS2 RBP1 RBPMS REEP2 RELL2 RENBP REXO1 RGL1 RGL2 RGS10

Column: 41388_2024_3115_MOESM2_ESM.pdf-190-RGS14
Genes (29): RHOC RHOG RIMBP3C RIMKLA RIN1 RIPOR3 RIPPLY3 RMC1 RNASEK RNF144A RPH3AL RRAD RSPO4 RTEL1 RTL8C RUNX3 S100A10 S100A11 S100A2 S100A6 S100P SAA2-SAA4 SAA4 SASH3 SCAMP4 SCARA3 SCML1 SCN1A SCN2B

Column: 41388_2024_3115_MOESM2_ESM.pdf-191-SCN9A
Genes (32): SCNN1A SDC1 SDC3 SELENOM SELENOW SEMA3A SEMA3F SEMA6B SERHL2 SERPINA2 SERPINB8 SERPINB9 SERPINE2 SERPINH1 SERTAD1 SESN2 SETD7 SFI1 SGK1 SGK2 SGMS2 SH2D2A SH2D5 SH3TC1 SHB SHC2 SHISA4 SIGLEC5 SIK1 SIM2 SIMC1 SKA1

Column: 41388_2024_3115_MOESM2_ESM.pdf-192-SLC12A4
Genes (32): SLC16A13 SLC16A5 SLC16A6 SLC17A2 SLC1A2 SLC1A7 SLC20A1 SLC22A9 SLC25A18 SLC25A27 SLC25A42 SLC25A47 SLC26A9 SLC29A3 SLC2A1 SLC2A11 SLC2A5 SLC35E1 SLC35G2 SLC37A2 SLC38A1 SLC38A2 SLC38A4 SLC38A7 SLC39A8 SLC40A1 SLC41A1 SLC43A2 SLC4A10 SLC51B SLC52A2 SLC6A12

Column: 41388_2024_3115_MOESM2_ESM.pdf-193-SLC6A4
Genes (30): MTCL2 SLC7A10 SLC9A5 SLC9B1 SLCO4A1 SLIT2 SMARCD3 SMIM10 SMIM10L2B SMIM3 SMPD1 SNAI1 SNX29 SOBP SOCS2 SOCS3 SORCS3 SOX4 SP6 SPARC SPINK1 SPINT2 SPNS3 SPOCK2 SPRED3 SPRY1 SPRY2 SPRY4 SPTBN1 SPTBN2

Column: 41388_2024_3115_MOESM2_ESM.pdf-194-SPTSSB
Genes (30): SRARP SRC SRPX SRPX2 SSBP3 SSTR3 ST3GAL2 ST3GAL5 STAM STAR STARD3NL STAT5A STBD1 STEAP1 STEAP2 STIM1 STK10 STK24 STK26 STK33 STMN3 STN1 STOM STON2 STPG3 SULF2 SULT1C2 SULT1C4 SV2A SYBU

Column: 41388_2024_3115_MOESM2_ESM.pdf-195-SYDE1
Genes (32): SYN3 SYNGR3 SYNGR4 SYNPO SYP SYPL2 SYT11 SYT7 SYTL2 SYTL4 TAC3 TACC2 TACR2 TAT TBL1Y TBX2 TBX3 TBXA2R TCF3 TCP10L TCP11L2 TECTB TENM3 TEP1 TEX30 TEX50 TGFB3 TGFBR3L TGM2 TGM5 THBS1 THBS3

Column: 41388_2024_3115_MOESM2_ESM.pdf-197-TNFSF9
Genes (30): ODAD4 RO60 TNNC1 TNS4 TNXB TP53INP2 TPM2 TRIB1 TRIB2 TRIM29 TRIM54 TRIP10 TRIQK TRMT1 TRPM4 TRPS1 TRPV1 TRPV2 TSC22D3 TSFM TSKS TSPAN14 TSPAN4 TSPAN7 TSSK6 TTBK1 TTC9 TTPA TTR TUB

Column: 41388_2024_3115_MOESM2_ESM.pdf-198-TUBA4A
Genes (31): TUBA4B TUBB2A TUBB2B TUBB3 TUBB4A TUBB6 TUT1 TXNIP U2AF1L4 UBALD2 UBASH3B UBL5 UBTD1 UGT1A3 UGT1A7 UGT2B11 UGT2B4 UGT2B7 ULK1 UNC5B UPP1 UROD USE1 USH1G USHBP1 USP35 USP50 VAC14 VAT1 VAX2 VLDLR

Column: 41388_2024_3115_MOESM2_ESM.pdf-199-VLDLR-AS1
Genes (31): VNN1 VPS35L VSIR VWA7 VWF WARS1 WDR35 WFIKKN1 WIPI1 WNT11 WNT3 WNT7B WNT9B WSCD1 XIRP2 YOD1 YPEL3 YRDC ZAP70 ZAR1L ZBTB46 ZC3H8 ZCCHC24 ZDHHC14 ZDHHC19 ZEB1 ZFP36 ZFP36L1 ZHX1 ZIC2 ZNF234

Column: 41388_2024_3115_MOESM2_ESM.pdf-200-ZNF497
Genes (10): ZNF66 ZNF704 ZNF737 ZNF8 ZNF862 ZNHIT1 ZNRF1 ZP1 ZSCAN12 ZSWIM5

Column: 41388_2024_3115_MOESM2_ESM.pdf-201-ZNF286B
Genes (30): BORA C2orf69 C6orf62 CCL7 CCNG1 FAM234B HMGB2 IGSF8 KMT5A MCFD2 MEIS1 MYH1 NAP1L5 NDUFC1 PDE4B PDE7A PKIA PKP4 PROK2 RALYL SATB1 SNRPC STX12 SYT4 TOP1 VRK3 ZNF23 ZNF287 ZNF667 ZNF839

Column: 41388_2024_3115_MOESM2_ESM.pdf-202-ZIC4
Genes (38): A1BG BLCAP CCDC82 CLDN12 CLDN14 CLEC1A CTCF CXCL12 DLGAP1 FRA10AC1 FUT4 FUT9 GALNT12 GLB1L3 HEXIM1 IPPK KLF3 MAP7 MARCKS MDFIC NRGN ORMDL1 PDCL3 RCHY1 SIX1 SLC6A14 SPTSSB SYS1 TACR3 THAP12 TMEM131L TMEM87B TNFAIP6 WHAMM WTAP ZNF292 ZNF793 ZNRF2

Column: 41388_2024_3115_MOESM2_ESM.pdf-203-MAPRE1
Genes (22): ABCA1 CHST10 CTNNBIP1 CUL3 FBN1 FKBP5 HOXB5 KCNIP4 LMNB1 MAPRE1 MARCKSL1 NRXN3 PGRMC2 PLCXD3 PNMA2 PPP2R5E PRDX3 RUFY2 TCF24 TMOD1 UMAD1 ZC3H12C

Column: 41388_2024_3115_MOESM2_ESM.pdf-204-C6ORF50
Genes (38): ACSS3 ATP6V1E1 BCL2 CALCR CEMIP2 CNOT6L DEPDC1 DUSP5 EBF3 FBXO32 GHITM GOLPH3L HOXA3 IL21R KPNA5 LBR LPAR1 LRIG1 LYPLA1 N4BP1 NEU1 PAX9 PJA1 PNRC1 PPP1R12A PRR13 PRRG1 PTP4A2 RETREG3 SEMA6D SLC25A36 TADA1 UBA6 VPS26A VSNL1 WNK1 ZNF140 ZNF280C

Column: 41388_2024_3115_MOESM2_ESM.pdf-205-CREBZF
Genes (38): ACO1 ALAS1 ANKRD50 ATXN7L3B B3GALT2 BTAF1 CASP7 CTXN2 ELF4 ESRP1 FAXDC2 FGD4 FKBP7 GAP43 HAS2 HOXD10 HS6ST3 HSP90B1 IDH1 INTS6 MAF MPP2 MSMO1 NUS1 RNF38 RXRG SEMA4B STX17 SWT1 TBR1 TFPI2 TGFBR2 TMEM229A WBP4 ZC4H2 ZCCHC2 ZIC1 ZNF579

Column: 41388_2024_3115_MOESM2_ESM.pdf-206-LIPH
Genes (38): BAZ2B C8orf58 CDKN2AIP CLK3 CPLANE1 CSNK2A2 DHX15 DLX1 EIF1 ETNK1 FUNDC2 GNPDA1 HOOK2 HS6ST2 HSPH1 HTR2C IRF1 LPP MEF2C MINPP1 NAA50 NCOA6 NUCKS1 PAQR9 PARD6B PLEKHF2 PRDM10 PTGR2 RAB8B RBM12B SERINC5 SFRP4 SLC25A40 SMS SREK1IP1 TMEM144 TNKS2 ZNF654

Column: 41388_2024_3115_MOESM2_ESM.pdf-207-SLC1A3
Genes (38): AUTS2 BMP2K CEP20 CEP350 CHL1 CHUK CIPC DIP2C DNAJC30 EGLN2 EOMES FOSB FOXB1 FOXL2 GNG10 GPRC5B KIAA1958 LDB2 LHX4 MEF2A MFHAS1 MIGA1 MPHOSPH9 OBI1 OTUB1 PDXDC1 PKDCC PLPBP PPP1R16B RAI14 RIC1 RNF43 RTCB SETD2 SNX27 TLK1 TMEM64 ZBTB2

Column: 41388_2024_3115_MOESM2_ESM.pdf-208-PIK3R3
Genes (38): ACTN2 ADRA2B BLTP1 CASK CBLN1 CCAR1 CIB2 DLD EIF3M ELL2 EPAS1 GGNBP2 HNRNPU HOXC11 ISL1 ISM1 LRCH1 MATN1 MORC4 NLGN4X PDPK1 PHF21B POM121C PTGFR RCOR1 RIPK4 SPOCK1 STAT5A STAU2 STK35 TENT4B TMEM38B TOPBP1 TSPYL4 USP46 USP5 VAPB WASL

Column: 41388_2024_3115_MOESM2_ESM.pdf-209-FAM46A
Genes (38): ABHD18 ACTBL2 ANKFY1 ATMIN CAPN6 COL11A2 CSNK2A1 DIO2 EIF4E3 FAM178B FAM222B FAS FBXL14 FOXO4 FRAT2 GLYCTK GNG10 GPSM1 HYCC2 INO80D KCNK3 KDM7A MYCBP NACC1 PLA2R1 PLEKHA3 PNMA8A PRDM1 RAD17 SLC12A2 SOX11 SRPK2 STAT1 TADA2A TIA1 TNRC6B TTC33 ZBTB43

Column: 41388_2024_3115_MOESM2_ESM.pdf-211-PBRM1
Genes (49): ARNT2 ATP11B ATXN1 CADM3 CCN4 CELF1 CLK4 CPEB2 CPEB3 CPEB4 CTNND2 CTTNBP2NL ELAVL4 ELOA EML4 EPN2 EPS15 ERBB4 FIGN FRMD5 GCNT4 GJA9 GRK2 KLHL5 KSR1 MEFV MKX MMS19 MSI1 PCDHA4 PFKFB4 PICALM POP1 PPP6C PYGO1 RBPMS2 RSBN1 RUNX2 RYBP SEPTIN3 SFXN5 SLC25A53 SLC30A1 TET3 TIGIT WDFY1 YTHDF3 ZEB1 ZNF329

Column: 41388_2024_3115_MOESM2_ESM.pdf-212-NXF1
Genes (56): ARL6IP1 ATXN7 BCL9L C1QL3 CADM2 CCNL2 CEBPA COX15 DAB2IP EBF1 EEA1 GMPS GNG2 GRM5 HDAC7 HELZ HEPHL1 HSPA12A IPO5 JAM3 KPNA3 LMOD3 MAT2A MED13L MUC19 MYO9A NDC1 NFIA NKAP NR2C1 PDCD4 PIP4K2B PITPNA POU6F2 PPP1R13B PRR14L PWWP2A QSER1 RAB35 RAPGEF2 RPRD2 RPTOR SNX30 SPCS2 STRN SYNGAP1 TARDBP TET2 TGFB2 THSD7A TNFSF13B TXLNG UBN2 WAC ZBTB44 ZC3H6

Column: 41388_2024_3115_MOESM2_ESM.pdf-213-TANGO2
Genes (56): ACVR2B ADAM19 ADAM23 AMER1 ANTXR2 ARID3B ARSB BTBD7 CCDC6 CDK17 CEP85L CLCN3 CNNM2 CYB561D1 DLG2 DMBX1 DNAH3 EOGT EPG5 EPN1 FAM117B FREM1 FZD4 GBP1 IL17RD NISCH NOL4L NT5DC3 NUDT3 PALD1 PALLD PARD6G PCDH19 PHACTR2 PHYHIPL PPP3CA PRP4K PTPN14 QKI RETREG2 RNF7 RUNX1T1 SALL2 SGK1 SLC4A4 STOX2 TENM1 TNRC6C UNC13A VCPIP1 VMP1 XTBD1 XYLT1 YIPF6 ZKSCAN1 ZNF469

Column: 41388_2024_3115_MOESM2_ESM.pdf-214-C3orf14
Genes (55): ATXN7L3 CBFA2T2 CCL22 CHD7 CKAP4 COL27A1 COL4A1 DCUN1D3 FOXK1 FZD5 HOXA11 ICMT KCNB1 KCNK1 LIMK2 MOGS NAA15 NDST1 PCDHA1 PCDHA10 PCDHA11 PCDHA12 PCDHA13 PCDHA2 PCDHA3 PCDHA5 PCDHA6 PCDHA7 PCDHA8 PCDHA9 PCDHAC1 PCDHAC2 PDE3A PIK3C2A PSD3 RUNX1 SETD1B SH3PXD2A SHROOM2 SLC25A16 SLC8A1 SLC9A7 SLIT1 SMAD3 TAOK1 TECPR1 TGFBR3 THAP2 TRERF1 TRRAP VCAN VDR WASF2 WDR31 ZFHX3

Column: 41388_2024_3115_MOESM2_ESM.pdf-215-MAP3K9
Genes (55): AFF1 ALDH1L2 ANKRD52 ARHGEF5 ASAP1 BBX BICD2 CBLB FBXO10 FNIP2 FRMPD4 FTO GABRB2 GCA GCC1 GGCX IKZF3 IPMK ITGA1 JAG1 KCNJ15 KCTD16 KMT2D LGALS8 MAP3K3 MARCHF6 MARCHF9 MGAT3 MTCL3 NFIX NLK OSBPL8 PAPOLG PGR PRPF40A RAD9B RBM27 RELCH SETX SIM2 SNX22 SRRM4 STK38L TENM4 TMEM120B TNIK TRABD2B TRIM24 TRIM44 TRPS1 USP24 USP6NL ZC3H12B ZNF226 ZNRF3

Column: 41388_2024_3115_MOESM2_ESM.pdf-216-SP1
Genes (55): ADCYAP1 BMPR2 BNC2 CASD1 CDK13 CFAP36 CHST15 COLEC10 COX16 CRTAP DNMT3A DZIP1 EML5 EPC1 EXOC3L4 FAM114A2 GAPVD1 GTPBP10 KIF1C MAGI1 MAPRE2 MED28 MYO6 NAP1L1 NCKAP1 NPC2 PBX1 PDE3B PKNOX1 PLCG2 POLR1E PRRC2B PURA RPS6KA3 SCAI SEPSECS SHB SIK2 SLC30A9 SLC5A3 SNAP29 SNX6 SRGAP1 STXBP5 TANC2 TENT5C THRB TK2 TMEM200C TMEM268 USP30 USP31 WIPF2 XRCC5 ZNHIT6

Column: 41388_2024_3115_MOESM2_ESM.pdf-217-PCF11
Genes (53): ADORA2B AKIRIN1 AQP11 BEX3 C1orf52 CCNC CEP128 CSRP2 CYB5R1 DCUN1D4 DDX5 DNAJC15 FAM222B FBXW7 FLRT3 GABRB1 GATC GCC2 GHR GOLM1 HM13 HOXA5 IL1RAPL1 KCNH1 NABP1 NDUFS4 NOVA1 ONECUT2 PDIA5 PKIA PLK2 PPL PXN ROR1 SEC31B SFXN2 SGIP1 SLC2A4RG SLC6A1 SLF1 SLFN12L SNAP25 STAB2 SZRD1 TCIM TMSB10 TNPO1 TRAF3IP3 TRPM3 UTP4 VCP ZBED3 ZIC5

Column: 41388_2024_3115_MOESM2_ESM.pdf-218-ACTA2
Genes (52): B4GALT3 BTG2 C6orf120 CA10 CACNA2D3 CDR2 CDS1 CREBRF EDRF1 EYA4 FAM133B FAM184A FAM193B FBXO10 GALNT5 GCA GPAM GRB2 GRIN2D HBEGF HOXB8 INPP1 KATNBL1 LPAR6 MAP2K4 MIER3 MMD NEDD4 NR2F2 NR2F6 PAIP2 PANK1 PDS5B PLEKHH1 PPP4R2 PRR3 RCAN2 REPS1 RREB1 RUNX1 SFXN4 SLC39A11 SLITRK1 SMAD9 SNX12 SPRY2 SRP19 TMUB1 TRIM23 UMAD1 USP46 VSTM5

Column: 41388_2024_3115_MOESM2_ESM.pdf-219-UBE2D1
Genes (53): ABHD17C AFF4 ARF3 ATP5MC3 B3GNT7 BCL3 CDIP1 CKAP4 CLPP CNN3 CPEB3 DNAAF9 EPB41L4A FASTKD5 GAB1 GABRP GALNT7 GNS GOSR2 GPATCH2L ID3 ING5 ITSN2 KCNA4 LETMD1 LIMK1 MATN3 MFSD2A NCOA7 NETO1 PCDH9 PDK4 PLCL2 POGLUT1 PPIF PRKX PSPC1 RBPMS2 RGPD6 RIPOR2 SLC16A10 STYK1 THOC1 TSLP UAP1 UBE2NL UBE2V1 UNKL YWHAQ ZBTB34 ZBTB37 ZNF268 ZNF385D

Column: 41388_2024_3115_MOESM2_ESM.pdf-220-TMCC1
Genes (54): AK2 AK4 APPBP2 ARHGEF26 B3GAT2 BRSK1 CACYBP CDH11 CNOT7 COLQ DLL4 E2F7 EDEM3 FOXN4 FRS3 GFPT2 GSPT1 GXYLT1 HORMAD2 HOXA10 IER3 KCNK2 LIN28B LPIN2 MMP16 NLN NMB NPEPPS NRK NUDT13 NXT2 PARD6B PDE6D PDE7B PDE8B PPP1CC PSMA1 PTGER3 RASAL2 RELN RGPD5 RGS17 RNF139 RNF141 RPGRIP1L RSBN1L RSPO3 SHE SLC25A25 SLC35F1 SLIT2 TNRC18 YWHAB ZNF800

Column: 41388_2024_3115_MOESM2_ESM.pdf-222-BMPR2
Genes (55): ATP6V1A BEND4 BEND7 BMI1 C19orf81 C2CD2 CCDC28B CCNK CCNY COL21A1 CSRNP1 CYP39A1 DKK2 DNAJC13 DROSHA EFNB2 ERG EYA1 GMPS GNG12 KBTBD8 KCNJ1 LIN54 LYSMD3 MBTD1 MEPCE NECAP2 NEURL4 NIPAL4 NR5A2 NRBF2 OAF ORC5 PDPK1 PEG10 PIP5K1B PITHD1 PKIB PRPF19 PURA RAP1B RASSF3 SATB2 SLC10A7 SMIM14 SOX11 SRSF9 SUCO TAB3 TFPI TRAPPC8 UBR1 UQCC6 VANGL2 VAT1L

Column: 41388_2024_3115_MOESM2_ESM.pdf-223-TSC1
Genes (53): AHSG ARRDC4 ATXN10 BMI1 CBFB CDH5 CEP135 CHIC1 DCPH1 DNAJC27 EFNA2 EIF5 EML1 GALNT3 GATA3 H2AZ1 H3-5 HAPLN1 HOXA13 HSPD1 IRF4 KDM3A KRAS LAPTM4B LBH MAP3K4 MDM4 MTMR4 NCBP3 PALM2AKAP2 PDHX PDZK1IP1 PNISR RAB20 RALGAPA2 RSF1 SERBP1 SOWAHA SRL TEAD1 THAP1 TMEM233 TSC22D2 UBE2F UBXN2A USP51 VAV2 VGLL2 WEE1 WSB1 ZBTB18 ZMYM4 ZNF597

Column: 41388_2024_3115_MOESM2_ESM.pdf-224-VEGFB
Genes (52): ABCA1 ABHD6 ACVR1 AIDA ALDH4A1 AMD1 AP2B1 ARID2 ARX BAZ2B CABLES2 CACNB2 CFDP1 CYSLTR2 EBI3 EEPD1 EFHD2 ELL2 FBLN5 GCNT2 GPR75 H3-3B KHSRP LITAF MED14 MOSPD3 MYH10 NFE2L2 NFKBID NGFR NKAIN1 PLPPR1 PRKCB PRKCD PRMT8 RELT RNF146 RNF182 RNGTT SCN1A SIK1 SMAD5 SMOC2 SOCS6 SS18L1 STK39 STX16 TAPT1 TOMM40L ZCCHC24 ZNF462 ZNF579

Column: 41388_2024_3115_MOESM2_ESM.pdf-225-TMEM123
Genes (54): ADGRD1 ARHGAP21 BTG1 CDK18 DEPDC1B DTNA DUSP5 ERICH3 FBXO33 FOXP4 GATA2 GATA6 GPR135 GRM5 HAT1 HMGCR HOXC6 HUNK ICOS ITGA8 KLF3 KLHL31 KPNA5 LIN7C LPIN1 MDFI MICU3 MIER2 MSL1 MTSS2 NEURL1B NFIB NRG1 NUP153 PLPP3 RGS1 RNF144A RS1 RYBP SFSWAP SH3BGRL2 SH3RF1 SLC35F4 SP1 SREK1 SRSF1 STAG1 SUMO2 TMEM170A TMEM170B TOPBP1 TRIM44 VASH2 ZBTB42

Column: 41388_2024_3115_MOESM2_ESM.pdf-226-GRIK3
Genes (53): ACVR1C AGO2 ATP8B2 BBC3 BLOC1S5 BMP2K BRPF3 CALD1 CASP8 CHST1 CLCN3 CPEB4 EMCN EN2 ENAH EPB41 FAM78A FGF14 FNDC4 FOXO1 HIC1 HMBOX1 HNRNPF INPP5J INSM2 KIF3A KLHL29 KSR1 LPL MRPS14 NOL4 PDGFRA PDK1 PNRC2 POU3F2 PRELID2 RAP2B RBBP5 RPN2 RUNX1T1 SGPP1 SHB SMURF2 SNN SORL1 SRPK2 STIM2 STIMATE TMX1 UBR5 UGT8 ZFP36L1 ZMAT3

Column: 41388_2024_3115_MOESM2_ESM.pdf-227-AGFG1
Genes (54): ADGRL2 ANKRD40 B4GALNT4 CAMK2D CBLB CCDC120 CCDC92 CTDSP2 DIPK1A DIRAS1 EHD3 F3 FAM13A FAM222A FBLN2 FCRL1 FOXP2 G6PC3 GRSF1 GSPT2 HCN4 HEG1 ID4 IRS1 KCNK5 LDLR LHX8 LSM12 LYPD3 MEF2C MITF NAA50 NPTN PAQR7 PDE3B PHF13 PLEKHH2 PPP4C RBM12B RPS6KB1 SEC24A SHISAL1 SKOR1 SLC7A11 SOX7 STAT1 STRBP SURF4 SUSD6 TLNRD1 UBE2W WNK1 YES1 ZKSCAN2

Column: 41388_2024_3115_MOESM2_ESM.pdf-228-SH2D3C
Genes (53): ABCB9 AEBP2 AICDA ANKRD12 ATF3 C1GALT1 CASC3 CD2AP CDK14 DCX DGKG EDAR EDNRA EEIG1 EPOP FEM1B GOLGA1 GSE1 HIVEP3 HMGCS1 IKZF2 ITGA2 KCNA6 KIAA0319L KPNA3 LEP LHX4 LPCAT1 LRP6 LRRC8B MFHAS1 MICAL2 NEMP2 OSBPL10 PCNX1 PLPPR5 POLR3G RGL2 SESN2 SGMS1 SLC6A6 SOX7 STK32B TAOK1 TBC1D4 TBR1 TET1 THRB TMEM248 TNIK TRABD2B VCF1 ZBTB39

Column: 41388_2024_3115_MOESM2_ESM.pdf-229-ELFN2
Genes (54): ADCY6 ADGRG6 ALDH1L2 ANK2 ANKIB1 ANKRD17 APC ARFGEF1 ATP2B1 CAMK2A CCDC71 CDC42EP3 CEP128 CSF1 DENND11 DLGAP3 E2F6 ENPEP FKBP14 FLRT2 GNA13 GPD1L GRAMD1C HLX HNF4G IKZF5 KMT2C KPNB1 LCOR LRBA MAGI3 MVB12B NECAP1 NRIP2 NT5C1A PDLIM2 PPP3R1 PTGFRN RC3H1 RGS6 RMI2 SDC2 SLIT1 SNAI1 TBC1D8B TM2D3 UNC13C UQCC1 VPS26B WNT2B WNT3A YAP1 ZNF385A ZZZ3

Column: 41388_2024_3115_MOESM2_ESM.pdf-230-ZC3H12B
Genes (55): AGRN ARF6 C2CD4A CAB39 CAPN15 CDH24 CNOT1 CYTH1 DOT1L EIF5A2 ELAVL2 EPS8 FGF1 FZD3 GABRB3 GAREM1 GATAD2A GNB4 GPD2 GZF1 HAS2 IL10 LIMK2 LSAMP MANEAL MAPK10 MATN1 NCS1 NR6A1 PAPPA PDE3A PDPN PDXK PSEN1 RAB33B RAB3D RASGRF1 RETREG3 RND3 SEC62 SENP1 SLC35A3 SLC39A13 SOX8 SULT4A1 TGFBR1 TGFBR3 TMEM91 TMEM9B VANGL1 WDR37 WIPF2 WWC1 ZFHX4 ZNF783

Column: 41388_2024_3115_MOESM2_ESM.pdf-232-MAPK8IP3
Genes (55): ACLY ADAM19 ARID5B ARL4C ATP1A2 BEND3 CALM3 CAPN7 CCNYL1 CHERP CHST2 CPD CRTC1 DUSP18 FBXO45 FCMR FN1 GOLGA6C HIPK3 KLF7 LASP1 LIN7A MAL2 MAP3K12 MAPK14 MAPT MET MMP13 MN1 MSI1 NBEAL1 NCOA1 NEUROD4 NXF1 OTULIN PHLPP2 PIGM PPARGC1B RAB14 RASA2 RIMS4 SEPTIN4 SERINC3 SERTAD3 SIPA1L3 SLC20A1 SPRING1 STOX2 TBP TMEM121B TMEM266 TRAF3 TSPYL5 XIAP ZNF516

Column: 41388_2024_3115_MOESM2_ESM.pdf-233-AMMECR1L
Genes (55): AGGF1 AMOTL2 APAF1 ASB7 ASH2L BCORL1 BNIP3L CAMK4 CDC25B CDHR2 COBLL1 CSNK1G1 DCP1A DPY19L3 DYRK1A ERC2 FRMD6 FZD4 HYOU1 ITGA1 KMT2A LGR4 LONRF2 MAN2A2 MBNL2 METTL8 MSL2 NCALD NEK6 NEO1 NR1D2 NRIP1 PHF7 PPM1H PRKAA2 PTCHD1 PTGDR RIOK3 SAMD10 SBK1 SELENON SEPTIN11 SIX5 SLC25A44 SLCO5A1 SMCR8 SP6 TBX4 TMEM25 TOX TTC9 USP42 WDR7 ZBTB10 ZFP1

Column: 41388_2024_3115_MOESM2_ESM.pdf-234-GPRIN3
Genes (53): ATF2 ATP10B BACE1 BCLAF1 BLTP3A C11orf87 CCN4 CDK6 CDYL CHD7 CLSTN2 CMTM4 COLGALT2 DMRT3 ECE1 ELMO1 FGD6 FNDC3A FRYL GIPC1 GOLGA6A GOLGA6D GOLGA8A IL6ST JAZF1 KLF12 MYCBP MYOCD NAP1L5 NF1 NR2C2 NRARP PAK6 PCDH10 PLEKHA2 PPIG RAB11FIP1 RAB39B RALGPS1 RARA RPP25 SAP30BP SEMA4F SIX1 SMCHD1 SPATA13 STXBP6 TARDBP TBKBP1 TMTC2 UBE2Q1 ZFP36L2 ZNF106

Column: 41388_2024_3115_MOESM2_ESM.pdf-235-SYT1
Genes (54): ABAT ABL2 ANO6 ATAD2B BMPR1A CAPRIN2 CCDC85C CCNT1 CERS6 CNNM2 COL5A1 CTH DVL2 EGR3 EPAS1 FBXO46 GFPT1 HECW2 HYCC2 JMJD1C LANCL3 LAYN MAPKAPK3 MSI2 N4BP1 NCAM1 NKTR NRAS NTN1 PEAK1 PPME1 PPP1R12A PPP6R3 PRKG1 PRRC2C RESF1 RLIM RORA SEPTIN8 SFRP1 SGPL1 SLC1A2 SLC24A2 SLC27A4 SLC5A3 SOS1 SPTLC2 SRRM2 SV2A TAB2 URGCP USF3 USP31 ZNF618

Column: 41388_2024_3115_MOESM2_ESM.pdf-236-NUP43
Genes (55): ABCA12 ABHD13 ADAMTSL1 ADAMTSL3 ADD1 ANK1 ATPAF1 ATRX BHLHE41 BMP3 BRSK2 CEP85L CLCN5 CNTNAP2 DAAM1 DUSP16 EIF2S2 FAM81A FBXO32 FBXO48 FOXO3 HS2ST1 HYCC1 IKZF1 KDM4B KIAA1549 KIF21B KIRREL1 LDLRAD4 MARCHF6 MIDN MSN MYCBP2 NRCAM PCYOX1 PDP2 POGLUT3 PPM1E PRDM16 RAB11FIP2 RAB4A RNF111 SERTAD2 SETD5 SHH SLC30A7 SLC9A7 SOCS4 ST3GAL2 STX6 TFAP2B TGIF2 UBE2K UBN2 UNC80

Column: 41388_2024_3115_MOESM2_ESM.pdf-237-TOR1AIP1
Genes (54): ANKS1A AP5M1 ARMC8 ATL3 ATP11C C1orf21 CDON CECR2 CELF1 CHD2 GJA9 GNAQ GTF2IRD2 HIVEP2 ITGA5 KAT2B KCNJ3 KCTD16 LIFR LZTS3 MAGI2 MBOAT2 MED12L MUC19 NEBL NPTXR NSD1 PDLIM4 PGM2L1 PKNOX2 PRICKLE2 PTGFR PTPRT RAD54L2 RASSF5 REPS2 RFX3 RNF152 SEMA6D SETD7 SHROOM2 SORBS1 SPINDOC SPTY2D1 SUB1 TMED5 TRERF1 TXLNG VCAN WDFY2 WDTC1 ZBTB8B ZFHX3 ZNF148

Column: 41388_2024_3115_MOESM2_ESM.pdf-238-MARCH5
Genes (54): ABHD10 ACOT11 AFF3 ANKFY1 APBA2 ARID1B ARPP19 ASIC1 BZW1 C14orf93 CASD1 CCNA2 CDC42BPB CDR2L CDS2 CHKA COL11A2 COL27A1 DIDO1 DTX4 ERMP1 FAM168A FASN FBRSL1 FUBP1 FUT9 GOLGA6L10 GOLGA6L4 IGF1 JADE2 KLF8 MDGA1 NCOA3 NCOA5 NFASC NLK OPA1 OSBPL11 PGAP1 PSME3IP1 PTGR3 PTPN9 RTL10 RXRA SLC27A1 SNX11 ST8SIA4 SUZ12 THAP2 TIMM10 TMEM33 TRIM71 USP49 ZNF704

Column: 41388_2024_3115_MOESM2_ESM.pdf-239-KRR1
Genes (55): A1CF AAK1 ACSBG1 ACVR2A ADCY3 ALG9 BAHD1 CDH6 DGKH DYRK3 EPC1 EPHB2 FAM120A FOXN3 FRMPD3 FSTL4 HTT INO80 IPMK ITPKC KCMF1 KIAA0513 KMT5B MAP2K6 MBD5 MED13 NACC2 NAV1 NCAM2 NEXMIF P2RY2 PAPPA2 PISD PITPNM2 PLAGL2 PLEKHA6 PLXND1 POU4F1 PTCHD4 RCOR3 RIMS3 SHANK3 SLC22A23 SLC24A4 SMAD2 SP7 SPATA2 SRGAP3 STK40 STRN TET3 ZBTB3 ZNF827 ZNRF2 ZRANB1

Column: 41388_2024_3115_MOESM2_ESM.pdf-240-RPN1
Genes (40): ACVR2B ADAP1 ARIH1 ASF1A CA12 CACNA1A CACNG2 CADM1 CPNE2 DCC DCUN1D5 FDX1 G6PC2 GABRB1 GOLGA6B GPR174 GRIN2A HIC2 KCNMB4 ORC6 PAQR3 PAX6 PIK3CA RGPD3 RGPD4 RGPD8 ROBO1 SEC31B SESN3 SFPQ SHC3 SLC16A7 SLC49A4 SLITRK3 SMIM17 SSBP2 TGFBR2 TRIM13 TRIP4 ZBTB20

Column: 41388_2024_3115_MOESM2_ESM.pdf-242-SLC2A4RG
Genes (11): BMPR2 NAA50 PURA RBM12B RYBP SLC30A9 TARDBP TNKS2 TOP1 TRIM24 VCAN

Column: 41388_2024_3115_MOESM2_ESM.pdf-244-GPATCH2L
Genes (32): HAUS1 HIPK3 HSPD1 KATNBL1 KDM3A KITLG KPNB1 KRAS LIN7C LRBA LRP6 MAP2K6 MAP3K4 MBTD1 MDN1 MIER3 MYH10 NGLY1 NRBF2 NXT2 ORC5 PDK1 PLAG1 PNRC2 POGLUT3 POU4F1 PPP4R2 PPP6R3 RAB33B RASA2 RC3H1 RGPD5

Column: 41388_2024_3115_MOESM2_ESM.pdf-245-RGPD6
Genes (31): BMPR2 NAA50 PURA RBM12B RGPD8 RLIM RNGTT RYBP SENP1 SHC3 SLC35A3 SMCHD1 SOCS6 SPTY2D1 SRSF1 SSX2IP SUB1 SUZ12 TARDBP TET1 TGFBR1 TMEM170B TMX1 UBR1 UBXN2A VCAN XPO1 ZBTB34 ZMYM4 ZNF106 ZZZ3

Column: 41388_2024_3115_MOESM2_ESM.pdf-248-RPS6KA5
Genes (29): BARD1 CCNF CDC45 CDK1 CDKN3 EGF ESPL1 EZH2 G3BP1 GINS2 HMGB3 HMGN2 HSPA8 KIF4A LMNB1 MAD2L1 MCM2 MCM5 MNAT1 NUCLEOLIN NUSAP1 ORC5 POLA2 PRIM2 PURA SRSF1 TMPO TRA2B TROAP

Column: 41388_2024_3115_MOESM2_ESM.pdf-249-LBR
Genes (32): AMD1 AURKA BIRC5 BUB1 CCNT1 CHEK1 CUL1 CUL5 EXO1 FBXO5 HMMR HNRNPU KIF2C KPNB1 MCM3 NASP NEK2 NUP50 PBK POLE RACGAP1 RBL1 SNRPD1 SRSF2 STMN1 SYNCRIP TACC3 TOP1 TPX2 TRAIP TTK WRN

Column: 41388_2024_3115_MOESM2_ESM.pdf-250-BRCA2
Genes (32): ATF5 CASP8AP2 CBX1 CCNA2 CDC20 CENPF CHMP1A DBF4 DKC1 DMD KATNA1 KIF11 KIF15 KIF22 KIF23 KNL1 MTF2 MYBL2 NDC80 PLK1 PLK4 PRC1 PRP4K RAD21 RBM14 RPA2 SMC4 SRSF10 STIL TOP2A XPO1 YTHDC1

Column: 41388_2024_3115_MOESM2_ESM.pdf-251-AURKB
Genes (16): CDC27 CDC6 CDC7 CKS2 CUL3 DTYMK E2F1 KIF5B MAP3K20 MKI67 PDS5B RAD23B SLC12A2 SMC1A SS18 STAG1
